Paper: PMC9170064 (part 1 of 2)
Gene lists read by software from the paper's tables and supplementary files (Rummagene). Names were converted to human gene symbols, whatever the organism studied; row order is not kept.

Column: pnas.2115960119.sd03.xlsx-128_genes-List_of_genes_differentially_expressed_in_NPHP1_URECs_that_are_modulated_by_Alprostadil_ALP_treatment_128_genes; pnas.2115960119.sd03.xlsx-128_genes-Unnamed_1
Genes (128): ABCA12, ACSS3, ACTBL2, ADAMTS12, ADM, AFF3, AHNAK2, AK5, AKR1C1, ALDH1A1, ANPEP, ANXA3, ATOH8, B3GNT5, BCAT1, BCL2L1, BIRC3, CAV1, CAVIN2, CCBE1, CCN1, CD82, CDH8, CLDN10, CLDN4, COLEC12, COQ9, CORO2B, CPT1A, CSMD3, CYGB, DEPTOR, DKK3, DLC1, DOCK2, DOP1B, DRAXIN, DUSP23, ENPP1, EPHB1, FRMD6, FSTL3, GABARAPL1, GALNT3, GOT1, GPR39, GPR87, GREM1, GUCY1B1, HAS3, HCFC1R1, HDAC9, HEG1, HGD, ITGA2, ITGA6, ITGB5, KCNN4, KRT19, KRT80, L1CAM, LAMC2, LBH, LGALS1, LOXL2, LPIN3, LPP, LRRC2, LTBP2, LYPD1, MAOA, MAPK6, MECOM, MICAL2, MOXD1, MPC1, MSANTD3, MSC, MYO1D, MYO5B, NDST1, NR1H4, NTF3, NTRK2, NUAK1, OGFRL1, P2RX4, PADI2, PAG1, PALLD, PCSK6, PDCD1LG2, PDE7B, PDK4, PKIA, PLAU, PLAUR, PLIN2, PLK2, PPARGC1A, PSG5, PSTPIP2, PTGIS, PTPRF, RASL11A, RBP4, RRAS2, S100A10, S100A2, SERINC5, SLC16A7, SPTLC3, SRPX, SST, STC2, TENM4, TGFB1I1, THBS1, TMEFF1, TMSB4X, TMX4, TNC, TNFRSF12A, TP53I3, TSPAN18, TSPAN5, UBASH3B, VAT1

Column: pnas.2115960119.sd04.xlsx-Cilium_modulators-Cilia_Proteome
Genes (1659): AAK1, AARS1, AARS2, ABCA4, ABCB1, ABCE1, ABHD14B, ABHD6, ABI1, ABLIM1, ABLIM3, ABRACL, ABRAXAS2, ACACA, ACLY, ACO1, ACO2, ACOT9, ACTA2, ACTC1, ACTL7A, ACTN1, ACTN4, ACTR2, ACTR3, ADAM10, ADAP1, ADCY3, ADCY5, ADCY6, ADD3, ADGB, ADGRL2, ADGRV1, ADH5, ADK, ADO, ADPGK, ADPRH, AFAP1L2, AFDN, AGBL2, AGBL4, AGR3, AHI1, AIFM3, AIMP2, AK1, AK2, AK7, AK8, AK9, AKAP12, AKAP14, AKAP3, AKAP4, AKAP9, AKR1A1, AKT1, ALDH18A1, ALDH1A1, ALDOA, ALDOC, ALMS1, ALOX5, AMBRA1, AMPD2, ANK3, ANKAR, ANKMY2, ANKRD45, ANKS6, ANLN, ANO2, ANP32E, ANXA1, ANXA11, ANXA3, ANXA6, ANXA7, AP2A1, AP2B1, AP3M2, APOBEC4, APOO, APP, APPL1, ARF4, ARF6, ARFGEF1, ARFGEF2, ARHGAP1, ARHGAP29, ARHGAP5, ARHGDIA, ARHGEF18, ARHGEF7, ARL13B, ARL2, ARL2BP, ARL3, ARL6, ARL8A, ARMC3, ARMC9, ARMH1, ARPC3, ARPC4, ARR3, AS3MT, ASAP1, ASB8, ASCC3, ASNS, ASS1, ATF6B, ATG14, ATG16L1, ATG5, ATG7, ATIC, ATP13A1, ATP1B1, ATP2A2, ATP2B2, ATP2B4, ATP6V0D1, ATP6V1A, ATP6V1C1, ATP6V1D, ATP8A2, ATXN10, ATXN2L, AVIL, AXDND1, AXL, B9D1, B9D2, BAIAP2, BAIAP2L1, BASP1, BBIP1, BBOF1, BBS1, BBS10, BBS12, BBS2, BBS4, BBS5, BBS7, BBS9, BEST2, BHMT, BLMH, BMPR2, BRI3BP, BTBD16, BTF3, C10orf53, C1orf87, C21orf58, C2CD3, C6orf118, C7orf57, CABCOCO1, CABP5, CABS1, CABYR, CALCR, CALD1, CALML4, CALR, CALU, CAMK2D, CAMK4, CAMSAP1, CANX, CAPG, CAPN1, CAPN2, CAPN9, CAPRIN1, CAPS, CAPSL, CAPZB, CARMIL1, CARS1, CASK, CAT, CATIP, CATSPER1, CATSPER2, CATSPER3, CATSPER4, CATSPERB, CATSPERD, CATSPERG, CAV1, CAVIN4, CBR3, CBY1, CC2D2A, CCDC13, CCDC146, CCDC17, CCDC170, CCDC180, CCDC181, CCDC191, CCDC28B, CCDC33, CCDC40, CCDC42, CCDC47, CCDC63, CCDC66, CCDC74A, CCDC74B, CCDC78, CCDC81, CCDC83, CCDC87, CCNB1, CCNO, CCP110, CCSAP, CCSER2, CCT2, CCT3, CCT4, CCT5, CCT6A, CCT8, CD151, CD81, CD82, CD9, CD99L2, CDC14A, CDC42, CDCP1, CDH1, CDH16, CDH23, CDH3, CDHR1, CDHR3, CDK20, CDKL1, CELSR2, CELSR3, CEMIP2, CEP104, CEP126, CEP131, CEP135, CEP162, CEP164, CEP19, CEP20, CEP250, CEP290, CEP295NL, CEP41, CEP55, CEP72, CEP83, CEP89, CEP97, CERS5, CETN1, CETN2, CETN3, CFAP100, CFAP107, CFAP126, CFAP144, CFAP157, CFAP161, CFAP184, CFAP20, CFAP206, CFAP210, CFAP221, CFAP251, CFAP263, CFAP276, CFAP298, CFAP299, CFAP300, CFAP36, CFAP410, CFAP418, CFAP43, CFAP44, CFAP45, CFAP46, CFAP47, CFAP52, CFAP53, CFAP54, CFAP57, CFAP58, CFAP61, CFAP65, CFAP68, CFAP69, CFAP70, CFAP74, CFAP77, CFAP90, CFAP91, CFAP95, CFAP96, CFAP97, CFAP97D1, CFAP99, CGNL1, CHD4, CHMP4B, CHORDC1, CIB1, CILK1, CIMAP1A, CIMAP2, CIMAP3, CIMIP1, CIMIP2B, CIMIP2C, CIMIP6, CIMIP7, CIT, CKAP2, CKAP2L, CKAP4, CKAP5, CLASP1, CLBA1, CLCC1, CLDN2, CLIC1, CLPTM1, CLTA, CLTC, CLXN, CNGA1, CNGA2, CNGA3, CNGA4, CNGB1, CNGB3, CNN3, CNNM2, CNOT10, CNOT12, CNP, COBL, COG4, COL18A1, COL4A1, COMT, COPB2, COPG1, COPG2, COPS8, COQ10A, CORO1B, CORO1C, COX4I1, COX5B, CPAP, CPD, CPLANE2, CRB3, CRKL, CRNKL1, CROCC, CSE1L, CSNK1A1, CSNK1D, CSNK1G1, CSPP1, CSRP1, CSTB, CSTPP1, CTAGE1, CTAGE15, CTAGE6, CTAGE9, CTNNA1, CTNNB1, CTNND1, CTTN, CUL2, CXADR, CYB5D1, CYFIP2, CYLD, CYP51A1, CYRIB, CYS1, DAAM1, DAG1, DAW1, DBNL, DCDC2, DCTN1, DCTN2, DCTN4, DDAH1, DDX1, DDX21, DHRS3, DHX30, DHX9, DIAPH1, DISC1, DLAT, DLD, DLEC1, DLG1, DLST, DMD, DNAAF1, DNAAF11, DNAAF19, DNAAF2, DNAAF3, DNAAF4, DNAAF5, DNAAF6, DNAAF8, DNAH1, DNAH10, DNAH11, DNAH12, DNAH14, DNAH17, DNAH2, DNAH3, DNAH5, DNAH6, DNAH7, DNAH8, DNAH9, DNAI1, DNAI2, DNAI3, DNAI4, DNAI7, DNAJA1, DNAJA4, DNAJB1, DNAJB11, DNAJB13, DNAL1, DNAL4, DNALI1, DNM1L, DNM2, DNMT1, DOCK7, DPCD, DPY30, DPYSL2, DRC1, DRC10, DRC11, DRC12, DRC2, DRC3, DRC4, DRC5, DRC7, DRC8, DRC9, DRD1, DRD2, DRD5, DRG1, DRG2, DROSHA, DSC2, DSG2, DSTN, DVL1, DVL2, DVL3, DYDC1, DYDC2, DYNC1H1, DYNC1LI1, DYNC2H1, DYNC2I1, DYNC2I2, DYNC2LI1, DYNLL1, DYNLL2, DYNLRB1, DYNLRB2, DYNLT1, DYNLT2B, DYNLT4, DYNLT5, DYRK2, DYRK4, DYSF, DZANK1, DZIP1, DZIP1L, E2F4, EDC4, EDEM3, EDIL3, EEF1A1, EEF1D, EFCAB10, EFCAB12, EFCAB5, EFCAB6, EFCAB7, EFHB, EFHC1, EFHC2, EFTUD2, EGFR, EHD1, EHD3, EIF2A, EIF2S2, EIF3A, EIF3B, EIF3L, EIF4B, EIF4G1, EIF4H, EIF5A, EIF5B, EIPR1, ELMO2, ELMOD2, ELMOD3, ELOC, ELP4, EML1, EML6, ENAH, ENKD1, ENKUR, ENO4, ENPP5, ENSA, EPB41L2, EPB41L3, EPB41L4A, EPS15, EPS15L1, EPS8L2, ERBIN, ERGIC1, ERICH3, ERICH5, ERICH6, ERO1A, ERP29, ERP44, ESD, ETFB, EVC, EVC2, EXOC3, EXOC4, EXOC5, EXOC6, EXOC6B, EZR, F11R, FAIM, FAM114A2, FAM161A, FAM161B, FAM171A2, FAM216B, FAM229B, FAM47A, FAM81B, FANK1, FARP1, FARP2, FAT1, FAT4, FAU, FBF1, FBXL13, FBXL20, FBXO15, FBXO36, FH, FHAD1, FHL2, FKBP10, FKBP1B, FKBP5, FKBP8, FKBP9, FLACC1, FLCN, FLII, FLNA, FLOT1, FLOT2, FN1, FNBP1L, FOCAD, FOXJ1, FSCB, FUZ, FXYD5, G3BP1, G3BP2, GABARAP, GAK, GANAB, GAPDHS, GARS1, GART, GBF1, GDI1, GDI2, GET3, GFUS, GIPC1, GIT1, GLI1, GLI2, GLI3, GLIPR1L1, GLIS2, GLIS3, GLOD4, GLRX2, GLRX3, GMDS, GMPS, GNA11, GNAI1, GNAO1, GNAQ, GNAS, GNAT1, GNAT2, GNAT3, GNB1, GNB2, GNB5, GNG8, GNGT1, GOT1, GOT2, GPC1, GPI, GPR161, GPR83, GRHPR, GRK1, GRK2, GRXCR1, GSK3B, GSN, GSTA1, GSTA2, GSTM3, GSTO1, GSTZ1, GTSE1, GUCA1A, GUCA1B, GUCA1C, GUCA2B, GUCY2D, GUCY2F, H2AC16, H2BC14, HAGH, HAP1, HARS1, HAT1, HAVCR1, HDAC1, HEATR4, HGS, HHIP, HIF1A, HINT1, HIPK1, HK1, HLA-A, HLA-B, HLA-C, HLA-E, HLA-F, HLA-G, HMCN1, HMGB2, HNF1A, HNF1B, HNRNPK, HNRNPLL, HOATZ, HPCAL1, HPD, HPGDS, HSP90AB1, HSP90B1, HSPA1A, HSPA1B, HSPA1L, HSPA4, HSPA4L, HSPA5, HSPA8, HSPB1, HSPBP1, HSPG2, HSPH1, HTR6, HTT, HUWE1, HYDIN, HYLS1, HYOU1, IARS2, IDE, IDH1, IDH3B, IDH3G, IFIT1B, IFIT3, IFT122, IFT140, IFT172, IFT20, IFT22, IFT25, IFT27, IFT38, IFT43, IFT46, IFT52, IFT54, IFT56, IFT57, IFT70A, IFT70B, IFT74, IFT80, IFT81, IFT88, IFTAP, IGBP1, IGF1R, IGF2R, IMPDH2, INHA, INPP5E, INSR, INTS1, INTS10, INTS2, INTU, INVS, IPO5, IPO7, IQCB1, IQCE, IQCH, IQCK, IQCM, IQUB, IRS1, IRS2, ISLR, ISYNA1, ITGA1, ITGA3, ITGAV, ITGB1, ITGB4, ITGB5, JADE1, JHY, JPT2, KANK1, KATNAL1, KATNAL2, KCNJ16, KCNRG, KCTD10, KDM3B, KHSRP, KIAA0586, KIAA0753, KIDINS220, KIF17, KIF19, KIF1B, KIF20A, KIF22, KIF24, KIF27, KIF2A, KIF3A, KIF3B, KIF3C, KIF5B, KIF7, KIF9, KIFAP3, KIFC3, KIRREL1, KLC1, KLC2, KLC3, KNCN, KPNA2, KY, L1CAM, LAD1, LAMA5, LAMB1, LAMB3, LAMC1, LANCL2, LAP3, LASP1, LCA5, LCK, LDHA, LDHB, LDHC, LDLR, LGALS3, LGMN, LLGL2, LMAN1, LMNTD1, LPP, LRBA, LRIG1, LRP2BP, LRPAP1, LRRC20, LRRC23, LRRC26, LRRC34, LRRC40, LRRC43, LRRC46, LRRC49, LRRC59, LRRC63, LRRC71, LRRC73, LRRC74A, LRRC74B, LRRIQ3, LSM5, LSR, LTA4H, LTBP3, LZTFL1, MACF1, MACIR, MAGI2, MAK, MAL, MAL2, MAP1A, MAP1B, MAP1LC3B, MAP1S, MAP4, MAP4K3, MAP4K4, MAP6, MAP9, MAPRE1, MAPRE3, MAPT, MARCKS, MARK4, MCAM, MCHR1, MCIDAS, MCM4, MDC1, MDH1, MDH1B, MED16, MELK, MERTK, MET, MGME1, MGMT, MIA2, MIA3, MID1IP1, MIF, MKKS, MKS1, MLEC, MLF1, MMS22L, MNS1, MOK, MORN2, MORN3, MORN5, MOV10, MPDU1, MPI, MPST, MRPL14, MSN, MSTO1, MTAP, MTTP, MVP, MYADM, MYB, MYCBP2, MYCBPAP, MYG1, MYH10, MYO15A, MYO1C, MYO3B, MYO5A, MYO5B, MYO7A, MYOC, MYOF, MYRIP, NACA, NACA2, NAPEPLD, NAXE, NBEA, NCAPD2, NCKAP1, NCLN, NCSTN, NDC80, NDRG1, NEDD1, NEDD4, NEDD4L, NEK1, NEK11, NEK2, NEK4, NEK8, NEK9, NENF, NEURL1, NFKB2, NGFR, NHERF1, NHSL3, NIBAN1, NID2, NIM1K, NIN, NINL, NME1, NME5, NME7, NME8, NNT, NOMO1, NOMO3, NOTCH2NLA, NOTO, NPEPPS, NPHP1, NPHP3, NPHP4, NPY2R, NR3C1, NRDC, NT5C3A, NTPCR, NUBP2, NUCLEOLIN, NUDC, NUDCD1, NUP210, NUP214, NUP35, NUP37, NUP42, NUP62, NUP93, NWD1, NXN, OCRL, ODAD1, ODAD2, ODAD3, ODAD4, ODF1, ODF2, ODF4, OFD1, OGDH, OGFR, OLA1, ONECUT1, ONECUT2, OPN1LW, OPN1MW, OPN1MW2, OPN1SW, ORC1, OSBPL3, OSBPL6, OSCP1, OTUD7B, OXCT2, P4HA1, P4HB, PA2G4, PABPC1, PABPC1L, PABPC3, PACRG, PACSIN2, PAFAH1B1, PAICS, PAK2, PALD1, PAPOLB, PAPSS1, PARD3, PARD6A, PASK, PAX8, PBK, PCARE, PCDH15, PCDHB13, PCDHB15, PCK1, PCK2, PCM1, PCNT, PDC, PDCD6IP, PDE11A, PDE1C, PDE4C, PDE6A, PDE6B, PDE6D, PDE6G, PDE8B, PDE9A, PDIA3, PDIA4, PDIA5, PDIA6, PDLIM5, PDXDC1, PDZD7, PEF1, PEPD, PFKM, PFN2, PGAM4, PGD, PGK2, PGM3, PGRMC2, PHACTR4, PHC1, PHLDB1, PHLPP2, PHTF1, PIBF1, PIERCE1, PIGS, PIGT, PIH1D2, PIK3C3, PIK3R4, PIN1, PITRM1, PIWIL1, PKD1, PKD1L1, PKD2, PKD2L1, PKHD1, PKHD1L1, PKIG, PKM, PKP3, PKP4, PLA2G3, PLCB3, PLCB4, PLCD3, PLEKHA7, PLEKHB1, PLEKHG3, PLK1, PLOD3, PLS1, PLSCR1, PLSCR2, PLSCR3, PLXNB2, PMPCB, POC1A, POC1B, POGLUT2, POLA2, POLD1, POMK, POR, PP2D1, PPA1, PPEF2, PPIA, PPID, PPIF, PPIL6, PPP1CA, PPP1CC, PPP1R12A, PPP1R7, PPP2CA, PPP2CB, PPP2R1A, PPP2R1B, PPP2R5A, PPP3CA, PPP5C, PPP6C, PPP6R3, PQBP1, PRDX2, PRDX3, PRDX4, PRDX5, PRIM1, PRKAA1, PRKAB2, PRKACA, PRKACB, PRKACG, PRKAR1A, PRKAR1B, PRKAR2A, PRKAR2B, PRKCA, PRKCI, PRKCSH, PRMT5, PRNP, PROM1, PROM2, PRPH, PRPH2, PSEN1, PSEN2, PSMB3, PSMB4, PSMB5, PSMB7, PSMC1, PSMC2, PSMC3, PSMC5, PSMD14, PSMD5, PTBP1, PTCH1, PTCHD3, PTGES3, PTGR3, PTGS1, PTGS2, PTPDC1, PTPN1, PTPN13, PTPN14, PTPN23, PTPRJ, PTPRK, PUM1, PXDN, QKI, QRICH2, RAB10, RAB11A, RAB11B, RAB11FIP3, RAB14, RAB15, RAB17, RAB1A, RAB1B, RAB23, RAB27A, RAB28, RAB2A, RAB35, RAB36, RAB3C, RAB3IP, RAB5C, RAB6D, RAB7A, RAB8A, RAB8B, RABL2A, RABL2B, RABL6, RAC1, RAD23A, RAI14, RALGAPA1, RAN, RANBP1, RANGAP1, RAP1A, RAP1B, RAPGEF2, RBKS, RBM22, RBM47, RDH8, RFX2, RFX3, RFX4, RGS22, RGS9, RGS9BP, RHO, RHOA, RHOC, RHOT1, RIBC1, RIBC2, RIDA, RILPL1, RILPL2, RIPOR2, RO60, ROM1, ROPN1B, ROPN1L, RP1, RP1L1, RP2, RPA1, RPGR, RPGRIP1, RPGRIP1L, RPL12, RPL18, RPL21, RPL39, RPL4, RPL7, RPLP2, RPS12, RPS14, RPS20, RPS6KA1, RPSA, RRAD, RRAS2, RRP12, RSL1D1, RSPH1, RSPH10B, RSPH10B2, RSPH14, RSPH3, RSPH4A, RSPH9, RTCA, RTN4, RTTN, RUVBL1, RUVBL2, SACK1H, SAG, SAMD15, SAMHD1, SAR1B, SARS1, SASS6, SAXO1, SAXO2, SAXO4, SAXO5, SAXO6, SCCPDH, SCD, SCLT1, SCNN1A, SCRIB, SDCCAG8, SEC11A, SEC23A, SEC23B, SEC24B, SEC61A2, SEC63, SELENOF, SEPTIN10, SEPTIN11, SEPTIN12, SEPTIN2, SEPTIN4, SEPTIN7, SEPTIN9, SERBP1, SETX, SF3A1, SF3B2, SH3BP4, SH3GL1, SHANK2, SHH, SHROOM2, SHROOM3, SHROOM4, SHTN1, SKA1, SKA2, SKA3, SKIC8, SKP1, SLAIN2, SLC12A2, SLC12A4, SLC12A7, SLC1A5, SLC22A4, SLC25A31, SLC26A3, SLC26A6, SLC27A2, SLC2A1, SLC38A2, SLC39A10, SLC44A1, SLC47A2, SLC4A7, SLC9C1, SLIRP, SLK, SMAD2, SMAD4, SMARCA4, SMO, SMPD4, SNAP23, SNAP25, SNAP29, SNTB2, SNTN, SNX10, SNX9, SOD1, SORD, SPA17, SPAG1, SPAG16, SPAG17, SPAG4, SPAG6, SPAG8, SPATA17, SPATA18, SPATA4, SPATA6, SPATA7, SPECC1, SPEF1, SPEF2, SPMAP1, SPMAP2L, SPMIP11, SPMIP6, SPMIP8, SPR, SPTAN1, SPTBN5, SQLE, SQSTM1, SRGAP3, SRI, SRR, SRRM2, SRSF1, SSNA1, SSTR3, SSX2IP, ST13, STAG1, STAT3, STIL, STIP1, STK10, STK11, STK33, STK36, STK38L, STKLD1, STOM, STOML3, STPG1, STPG2, STPG4, STRADB, STRC, STX3, STYXL1, SUCLG1, SUCO, SUFU, SUMF1, SUMO1, SUN1, SUN2, SUPT5H, SURF4, SYNCRIP, SYNE1, SYNE2, TAGLN2, TAGLN3, TAOK1, TARS1, TARS2, TAS2R4, TAS2R43, TAS2R46, TBATA, TBC1D30, TBC1D32, TBCA, TBCB, TBCC, TCEA2, TCTN1, TCTN2, TCTN3, TEKT1, TEKT2, TEKT3, TEKT4, TEKT5, TEKTL1, TEP1, TEX26, TEX47, TEX9, THBS1, THOP1, TIGAR, TJP1, TJP2, TKT, TM9SF3, TMED7, TMEM107, TMEM138, TMEM17, TMEM216, TMEM231, TMEM232, TMEM237, TMEM43, TMEM67, TMEM70, TMPO, TMTC3, TMX1, TNPO1, TNS3, TOGARAM1, TOGARAM2, TOM1, TOM1L2, TOMM22, TONSL, TOPORS, TP53, TP53BP1, TPD52, TPGS1, TPI1, TPM3, TPM4, TPP2, TPPP2, TPPP3, TPT1, TPTEP2-CSNK1E, TRAPPC10, TRAPPC3, TRAPPC9, TRIM32, TRIO, TRIP11, TRIP6, TRPM3, TRPV4, TSC2, TSG101, TSGA10, TSNAXIP1, TSSK1B, TTBK2, TTC12, TTC16, TTC21A, TTC21B, TTC24, TTC29, TTC8, TTF2, TTK, TTLL1, TTLL11, TTLL3, TTLL4, TTLL5, TTLL6, TTLL7, TTLL8, TTLL9, TUB, TUBA1A, TUBA1B, TUBA1C, TUBA3D, TUBA4A, TUBAL3, TUBB, TUBB2A, TUBB2B, TUBB3, TUBB4A, TUBB4B, TUBB6, TUBE1, TUBG1, TUBGCP2, TUBGCP3, TUBGCP4, TUBGCP5, TUBGCP6, TULP1, TULP2, TULP3, TULP4, TXN2, TXNDC12, TXNDC2, TXNDC5, TXNDC8, TXNIP, TXNL1, TXNRD3, UBA1, UBA2, UBA6, UBAP2L, UBE2B, UBE2N, UBE2V2, UBE3C, UBE4B, UBR4, UBXN10, UCHL3, UGGT1, UGT8, ULK3, ULK4, UMOD, UNC119B, UQCRC2, UROD, USH1C, USH1G, USH2A, USP14, USP5, UTRN, VANGL1, VANGL2, VCL, VCP, VDAC3, VHL, VHLL, VPS18, VPS28, VPS35, VTN, VWA3A, VWA3B, VWA5A, WASF2, WBP2, WDHD1, WDPCP, WDR1, WDR11, WDR19, WDR35, WDR47, WDR64, WDR93, WHRN, WIZ, WRAP53, XPNPEP1, XPNPEP3, XPO1, XPO5, XPO7, XRRA1, YES1, YTHDF3, YWHAE, YWHAG, YWHAQ, ZBBX, ZC2HC1A, ZDHHC13, ZDHHC5, ZFYVE26, ZMYND10, ZMYND12, ZNF318, ZNF423, ZNF474, ZSCAN18, ZWILCH, ZYX

Column: pnas.2115960119.sd04.xlsx-Cilium_modulators-Unnamed_1
Genes (1662): AAK1, AARS1, AARS2, ABCA4, ABCB1, ABCE1, ABHD14B, ABHD6, ABI1, ABLIM1, ABLIM3, ABRACL, ABRAXAS2, ACACA, ACLY, ACO1, ACO2, ACOT9, ACTA2, ACTC1, ACTL7A, ACTN1, ACTN4, ACTR2, ACTR3, ADAM10, ADAP1, ADCY3, ADCY5, ADCY6, ADD3, ADGB, ADGRL2, ADGRV1, ADH5, ADK, ADO, ADPGK, ADPRH, AFAP1L2, AFDN, AGBL2, AGBL4, AGR3, AHI1, AIFM3, AIMP2, AK1, AK2, AK7, AK8, AK9, AKAP12, AKAP14, AKAP3, AKAP4, AKAP9, AKR1A1, AKT1, ALDH18A1, ALDH1A1, ALDOA, ALDOC, ALMS1, ALOX5, AMBRA1, AMPD2, ANK3, ANKAR, ANKMY2, ANKRD45, ANKS6, ANLN, ANO2, ANP32E, ANXA1, ANXA11, ANXA3, ANXA6, ANXA7, AP2A1, AP2B1, AP3M2, APOBEC4, APOO, APP, APPL1, ARF4, ARF6, ARFGEF1, ARFGEF2, ARHGAP1, ARHGAP29, ARHGAP5, ARHGDIA, ARHGEF18, ARHGEF7, ARL13B, ARL2, ARL2BP, ARL3, ARL6, ARL8A, ARMC3, ARMC9, ARMH1, ARPC3, ARPC4, ARR3, AS3MT, ASAP1, ASB8, ASCC3, ASNS, ASS1, ATF6B, ATG14, ATG16L1, ATG5, ATG7, ATIC, ATP13A1, ATP1B1, ATP2A2, ATP2B2, ATP2B4, ATP6V0D1, ATP6V1A, ATP6V1C1, ATP6V1D, ATP8A2, ATXN10, ATXN2L, AVIL, AXDND1, AXL, B9D1, B9D2, BAIAP2, BAIAP2L1, BASP1, BBIP1, BBOF1, BBS1, BBS10, BBS12, BBS2, BBS4, BBS5, BBS7, BBS9, BEST2, BHMT, BLMH, BMPR2, BRI3BP, BTBD16, BTF3, C10orf53, C1orf87, C21orf58, C2CD3, C6orf118, C7orf57, CABCOCO1, CABP5, CABS1, CABYR, CALCR, CALD1, CALML4, CALR, CALU, CAMK2D, CAMK4, CAMSAP1, CANX, CAPG, CAPN1, CAPN2, CAPN9, CAPRIN1, CAPS, CAPSL, CAPZB, CARMIL1, CARS1, CASK, CAT, CATIP, CATSPER1, CATSPER2, CATSPER3, CATSPER4, CATSPERB, CATSPERD, CATSPERG, CAV1, CAVIN4, CBR3, CBY1, CC2D2A, CCDC13, CCDC146, CCDC17, CCDC170, CCDC180, CCDC181, CCDC191, CCDC28B, CCDC33, CCDC39, CCDC40, CCDC42, CCDC47, CCDC63, CCDC66, CCDC74A, CCDC74B, CCDC78, CCDC81, CCDC83, CCDC87, CCNB1, CCNO, CCP110, CCSAP, CCSER2, CCT2, CCT3, CCT4, CCT5, CCT6A, CCT8, CD151, CD81, CD82, CD9, CD99L2, CDC14A, CDC42, CDCP1, CDH1, CDH16, CDH23, CDH3, CDHR1, CDHR3, CDK20, CDKL1, CELSR2, CELSR3, CEMIP2, CEP104, CEP126, CEP131, CEP135, CEP162, CEP164, CEP19, CEP20, CEP250, CEP290, CEP295NL, CEP41, CEP55, CEP72, CEP83, CEP89, CEP97, CERS5, CETN1, CETN2, CETN3, CFAP100, CFAP107, CFAP126, CFAP144, CFAP157, CFAP161, CFAP184, CFAP20, CFAP206, CFAP210, CFAP221, CFAP251, CFAP263, CFAP276, CFAP298, CFAP299, CFAP300, CFAP36, CFAP410, CFAP418, CFAP43, CFAP44, CFAP45, CFAP46, CFAP47, CFAP52, CFAP53, CFAP54, CFAP57, CFAP58, CFAP61, CFAP65, CFAP68, CFAP69, CFAP70, CFAP74, CFAP77, CFAP90, CFAP91, CFAP95, CFAP96, CFAP97, CFAP97D1, CFAP99, CGNL1, CHD4, CHMP4B, CHORDC1, CIB1, CILK1, CIMAP1A, CIMAP2, CIMAP3, CIMIP1, CIMIP2B, CIMIP2C, CIMIP6, CIMIP7, CIT, CKAP2, CKAP2L, CKAP4, CKAP5, CLASP1, CLBA1, CLCC1, CLDN2, CLIC1, CLPTM1, CLTA, CLTC, CLXN, CNGA1, CNGA2, CNGA3, CNGA4, CNGB1, CNGB3, CNN3, CNNM2, CNOT10, CNOT12, CNP, COBL, COG4, COL18A1, COL4A1, COMT, COPB2, COPG1, COPG2, COPS8, COQ10A, CORO1B, CORO1C, COX4I1, COX5B, CPAP, CPD, CPLANE2, CRB3, CRKL, CRNKL1, CROCC, CSE1L, CSNK1A1, CSNK1D, CSNK1G1, CSPP1, CSRP1, CSTB, CSTPP1, CTAGE1, CTAGE15, CTAGE4, CTAGE6, CTAGE8, CTAGE9, CTNNA1, CTNNB1, CTNND1, CTTN, CUL2, CXADR, CYB5D1, CYFIP2, CYLD, CYP51A1, CYRIB, CYS1, DAAM1, DAG1, DAW1, DBNL, DCDC2, DCTN1, DCTN2, DCTN4, DDAH1, DDX1, DDX21, DHRS3, DHX30, DHX9, DIAPH1, DISC1, DLAT, DLD, DLEC1, DLG1, DLST, DMD, DNAAF1, DNAAF11, DNAAF19, DNAAF2, DNAAF3, DNAAF4, DNAAF5, DNAAF6, DNAAF8, DNAH1, DNAH10, DNAH11, DNAH12, DNAH14, DNAH17, DNAH2, DNAH3, DNAH5, DNAH6, DNAH7, DNAH8, DNAH9, DNAI1, DNAI2, DNAI3, DNAI4, DNAI7, DNAJA1, DNAJA4, DNAJB1, DNAJB11, DNAJB13, DNAL1, DNAL4, DNALI1, DNM1L, DNM2, DNMT1, DOCK7, DPCD, DPY30, DPYSL2, DRC1, DRC10, DRC11, DRC12, DRC2, DRC3, DRC4, DRC5, DRC7, DRC8, DRC9, DRD1, DRD2, DRD5, DRG1, DRG2, DROSHA, DSC2, DSG2, DSTN, DVL1, DVL2, DVL3, DYDC1, DYDC2, DYNC1H1, DYNC1LI1, DYNC2H1, DYNC2I1, DYNC2I2, DYNC2LI1, DYNLL1, DYNLL2, DYNLRB1, DYNLRB2, DYNLT1, DYNLT2B, DYNLT4, DYNLT5, DYRK2, DYRK4, DYSF, DZANK1, DZIP1, DZIP1L, E2F4, EDC4, EDEM3, EDIL3, EEF1A1, EEF1D, EFCAB10, EFCAB12, EFCAB5, EFCAB6, EFCAB7, EFHB, EFHC1, EFHC2, EFTUD2, EGFR, EHD1, EHD3, EIF2A, EIF2S2, EIF3A, EIF3B, EIF3L, EIF4B, EIF4G1, EIF4H, EIF5A, EIF5B, EIPR1, ELMO2, ELMOD2, ELMOD3, ELOC, ELP4, EML1, EML6, ENAH, ENKD1, ENKUR, ENO4, ENPP5, ENSA, EPB41L2, EPB41L3, EPB41L4A, EPS15, EPS15L1, EPS8L2, ERBIN, ERGIC1, ERICH3, ERICH5, ERICH6, ERO1A, ERP29, ERP44, ESD, ETFB, EVC, EVC2, EXOC3, EXOC4, EXOC5, EXOC6, EXOC6B, EZR, F11R, FAIM, FAM114A2, FAM161A, FAM161B, FAM171A2, FAM216B, FAM229B, FAM47A, FAM81B, FANK1, FARP1, FARP2, FAT1, FAT4, FAU, FBF1, FBXL13, FBXL20, FBXO15, FBXO36, FH, FHAD1, FHL2, FKBP10, FKBP1B, FKBP5, FKBP8, FKBP9, FLACC1, FLCN, FLII, FLNA, FLOT1, FLOT2, FN1, FNBP1L, FOCAD, FOXJ1, FSCB, FUZ, FXYD5, G3BP1, G3BP2, GABARAP, GAK, GANAB, GAPDHS, GART, GBF1, GDI1, GDI2, GET3, GFUS, GIPC1, GIT1, GLI1, GLI2, GLI3, GLIPR1L1, GLIS2, GLIS3, GLOD4, GLRX2, GLRX3, GMDS, GMPS, GNA11, GNAI1, GNAO1, GNAQ, GNAS, GNAT1, GNAT2, GNAT3, GNB1, GNB2, GNB5, GNG8, GNGT1, GOT1, GOT2, GPC1, GPI, GPR161, GPR83, GRHPR, GRK1, GRK2, GRXCR1, GSK3B, GSN, GSTA1, GSTA2, GSTM3, GSTO1, GSTZ1, GTSE1, GUCA1A, GUCA1B, GUCA1C, GUCA2B, GUCY2D, GUCY2F, H2AC16, H2AC19, H2BC14, HAGH, HAP1, HARS1, HAT1, HAVCR1, HDAC1, HEATR4, HGS, HHIP, HIF1A, HINT1, HIPK1, HK1, HLA-A, HLA-B, HLA-C, HLA-E, HLA-F, HLA-G, HMCN1, HMGB2, HNF1A, HNF1B, HNRNPK, HNRNPLL, HOATZ, HPCAL1, HPD, HPGDS, HSP90AB1, HSP90B1, HSPA1A, HSPA1B, HSPA1L, HSPA4, HSPA4L, HSPA5, HSPA8, HSPB1, HSPBP1, HSPG2, HSPH1, HTR6, HTT, HUWE1, HYDIN, HYLS1, HYOU1, IARS2, IDE, IDH1, IDH3B, IDH3G, IFIT1B, IFIT3, IFT122, IFT140, IFT172, IFT20, IFT22, IFT25, IFT27, IFT38, IFT43, IFT46, IFT52, IFT54, IFT56, IFT57, IFT70A, IFT74, IFT80, IFT81, IFT88, IFTAP, IGBP1, IGF1R, IGF2R, IMPDH2, INHA, INPP5E, INSR, INTS1, INTS10, INTS2, INTU, INVS, IPO5, IPO7, IQCB1, IQCE, IQCH, IQCK, IQCM, IQUB, IRS1, IRS2, ISLR, ISYNA1, ITGA1, ITGA3, ITGAV, ITGB1, ITGB4, ITGB5, JADE1, JHY, JPT2, KANK1, KATNAL1, KATNAL2, KCNJ16, KCNRG, KCTD10, KDM3B, KHSRP, KIAA0586, KIAA0753, KIDINS220, KIF17, KIF19, KIF1B, KIF20A, KIF22, KIF24, KIF27, KIF2A, KIF3A, KIF3B, KIF3C, KIF5B, KIF7, KIF9, KIFAP3, KIFC3, KIRREL1, KLC1, KLC2, KLC3, KNCN, KPNA2, KY, L1CAM, LAD1, LAMA5, LAMB1, LAMB3, LAMC1, LANCL2, LAP3, LASP1, LCA5, LCK, LDHA, LDHB, LDHC, LDLR, LGALS3, LGMN, LLGL2, LMAN1, LMNTD1, LPP, LRBA, LRIG1, LRP2BP, LRPAP1, LRRC20, LRRC23, LRRC26, LRRC34, LRRC40, LRRC43, LRRC46, LRRC49, LRRC59, LRRC63, LRRC71, LRRC73, LRRC74A, LRRC74B, LRRIQ3, LSM5, LSR, LTA4H, LTBP3, LZTFL1, MACF1, MACIR, MAGI2, MAK, MAL, MAL2, MAP1A, MAP1B, MAP1LC3B, MAP1S, MAP4, MAP4K3, MAP4K4, MAP6, MAP9, MAPRE1, MAPRE3, MAPT, MARCKS, MARK4, MCAM, MCHR1, MCIDAS, MCM4, MDC1, MDH1, MDH1B, MED16, MELK, MERTK, MET, MGME1, MGMT, MIA2, MIA3, MID1IP1, MIF, MKKS, MKS1, MLEC, MLF1, MMS22L, MNS1, MOK, MORN2, MORN3, MORN5, MOV10, MPDU1, MPI, MPST, MRPL14, MSN, MSTO1, MT-CO2, MT-ND1, MT-ND4L, MTAP, MTTP, MVP, MYADM, MYB, MYCBP2, MYCBPAP, MYG1, MYH10, MYO15A, MYO1C, MYO3B, MYO5A, MYO5B, MYO7A, MYOC, MYOF, MYRIP, NACA, NACA2, NAPEPLD, NAXE, NBEA, NCAPD2, NCKAP1, NCLN, NCSTN, NDC80, NDRG1, NEDD1, NEDD4, NEDD4L, NEK1, NEK11, NEK2, NEK4, NEK8, NEK9, NENF, NEURL1, NFKB2, NGFR, NHERF1, NHSL3, NIBAN1, NID2, NIM1K, NIN, NINL, NME1, NME5, NME7, NME8, NNT, NOMO1, NOMO2, NOMO3, NOTO, NPEPPS, NPHP1, NPHP3, NPHP4, NPY2R, NR3C1, NRDC, NT5C3A, NTPCR, NUBP2, NUCLEOLIN, NUDC, NUDCD1, NUP210, NUP214, NUP35, NUP37, NUP42, NUP62, NUP93, NWD1, NXN, OCRL, ODAD1, ODAD2, ODAD3, ODAD4, ODF1, ODF2, ODF4, OFD1, OGDH, OGFR, OLA1, ONECUT1, ONECUT2, OPN1LW, OPN1MW, OPN1MW2, OPN1SW, ORC1, OSBPL3, OSBPL6, OSCP1, OTUD7B, OXCT2, P4HA1, P4HB, PA2G4, PABPC1, PABPC1L, PABPC3, PACRG, PACSIN2, PAFAH1B1, PAICS, PAK2, PALD1, PAPOLB, PAPSS1, PARD3, PARD6A, PASK, PAX8, PBK, PCARE, PCDH15, PCDHB13, PCDHB15, PCK1, PCK2, PCM1, PCNT, PDC, PDCD6IP, PDE11A, PDE1C, PDE4C, PDE6A, PDE6B, PDE6D, PDE6G, PDE8B, PDE9A, PDIA3, PDIA4, PDIA5, PDIA6, PDLIM5, PDXDC1, PDZD7, PEF1, PEPD, PFKM, PFN2, PGAM4, PGD, PGK2, PGM3, PGRMC2, PHACTR4, PHC1, PHLDB1, PHLPP2, PHTF1, PIBF1, PIERCE1, PIGS, PIGT, PIH1D2, PIK3C3, PIK3R4, PIN1, PITRM1, PIWIL1, PKD1, PKD1L1, PKD2, PKD2L1, PKHD1, PKHD1L1, PKIG, PKM, PKP3, PKP4, PLA2G3, PLCB3, PLCB4, PLCD3, PLEKHA7, PLEKHB1, PLEKHG3, PLK1, PLOD3, PLS1, PLSCR1, PLSCR2, PLSCR3, PLXNB2, PMPCB, POC1A, POC1B, POGLUT2, POLA2, POLD1, POMK, POR, PP2D1, PPA1, PPEF2, PPIA, PPID, PPIF, PPIL6, PPP1CA, PPP1CC, PPP1R12A, PPP1R7, PPP2CA, PPP2CB, PPP2R1A, PPP2R1B, PPP2R5A, PPP3CA, PPP5C, PPP6C, PPP6R3, PQBP1, PRDX2, PRDX3, PRDX4, PRDX5, PRIM1, PRKAA1, PRKAB2, PRKACA, PRKACB, PRKACG, PRKAR1A, PRKAR1B, PRKAR2A, PRKAR2B, PRKCA, PRKCI, PRKCSH, PRMT5, PRNP, PROM1, PROM2, PRPH, PRPH2, PSEN1, PSEN2, PSMB3, PSMB4, PSMB5, PSMB7, PSMC1, PSMC2, PSMC3, PSMC5, PSMD14, PSMD5, PTBP1, PTCH1, PTCHD3, PTGES3, PTGR3, PTGS1, PTGS2, PTPDC1, PTPN1, PTPN13, PTPN14, PTPN23, PTPRJ, PTPRK, PUM1, PXDN, QKI, QRICH2, RAB10, RAB11A, RAB11B, RAB11FIP3, RAB14, RAB15, RAB17, RAB1A, RAB1B, RAB23, RAB27A, RAB28, RAB2A, RAB35, RAB36, RAB3C, RAB3IP, RAB5C, RAB6D, RAB7A, RAB8A, RAB8B, RABL2A, RABL2B, RABL6, RAC1, RAD23A, RAI14, RALGAPA1, RAN, RANBP1, RANGAP1, RAP1A, RAP1B, RAPGEF2, RBKS, RBM22, RBM47, RDH8, RFX2, RFX3, RFX4, RGS22, RGS9, RGS9BP, RHO, RHOA, RHOC, RHOT1, RIBC1, RIBC2, RIDA, RILPL1, RILPL2, RIPOR2, RO60, ROM1, ROPN1B, ROPN1L, RP1, RP1L1, RP2, RPA1, RPGR, RPGRIP1, RPGRIP1L, RPL12, RPL18, RPL21, RPL39, RPL4, RPL7, RPLP2, RPS12, RPS14, RPS20, RPS6KA1, RPSA, RRAD, RRAS2, RRP12, RSL1D1, RSPH1, RSPH10B, RSPH10B2, RSPH14, RSPH3, RSPH4A, RSPH9, RTCA, RTN4, RTTN, RUVBL1, RUVBL2, SACK1H, SAG, SAMD15, SAMHD1, SAR1B, SASS6, SAXO1, SAXO2, SAXO4, SAXO5, SAXO6, SCCPDH, SCD, SCLT1, SCNN1A, SCRIB, SDCCAG8, SEC11A, SEC23A, SEC23B, SEC24B, SEC61A2, SEC63, SELENOF, SEPTIN10, SEPTIN11, SEPTIN12, SEPTIN2, SEPTIN4, SEPTIN9, SERBP1, SETX, SF3A1, SF3B2, SH3BP4, SH3GL1, SHANK2, SHH, SHROOM2, SHROOM3, SHROOM4, SHTN1, SKA1, SKA2, SKA3, SKIC8, SKP1, SLAIN2, SLC12A2, SLC12A4, SLC12A7, SLC1A5, SLC22A4, SLC25A31, SLC26A3, SLC26A6, SLC27A2, SLC2A1, SLC38A2, SLC39A10, SLC44A1, SLC47A2, SLC4A7, SLC9C1, SLIRP, SLK, SMAD2, SMAD4, SMARCA4, SMO, SMPD4, SNAP23, SNAP25, SNAP29, SNTB2, SNTN, SNX10, SNX9, SOD1, SORD, SPA17, SPAG1, SPAG16, SPAG17, SPAG4, SPAG6, SPAG8, SPATA17, SPATA18, SPATA4, SPATA6, SPATA7, SPECC1, SPEF1, SPEF2, SPMAP1, SPMAP2L, SPMIP11, SPMIP6, SPMIP8, SPR, SPTAN1, SPTBN5, SQLE, SQSTM1, SRGAP3, SRI, SRR, SRRM2, SRSF1, SSNA1, SSTR3, SSX2IP, ST13, STAG1, STAT3, STIL, STIP1, STK10, STK11, STK33, STK36, STK38L, STKLD1, STOM, STOML3, STPG1, STPG2, STPG4, STRADB, STRC, STX3, STYXL1, SUCLG1, SUCO, SUFU, SUMF1, SUMO1, SUN1, SUN2, SUPT5H, SURF4, SYNCRIP, SYNE1, SYNE2, TAGLN2, TAGLN3, TAOK1, TARS1, TARS2, TAS2R4, TAS2R43, TAS2R46, TBATA, TBC1D30, TBC1D32, TBC1D7, TBCA, TBCB, TBCC, TCEA2, TCTN1, TCTN2, TCTN3, TEKT1, TEKT2, TEKT3, TEKT4, TEKT5, TEKTL1, TEP1, TEX26, TEX47, TEX9, THBS1, THOP1, TIGAR, TJP1, TJP2, TKT, TM9SF3, TMED7, TMEM107, TMEM138, TMEM17, TMEM216, TMEM231, TMEM232, TMEM237, TMEM43, TMEM67, TMEM70, TMPO, TMTC3, TMX1, TNPO1, TNS3, TOGARAM1, TOGARAM2, TOM1, TOM1L2, TOMM22, TONSL, TOPORS, TP53, TP53BP1, TPD52, TPGS1, TPI1, TPM3, TPM4, TPP2, TPPP2, TPPP3, TPT1, TRAPPC10, TRAPPC3, TRAPPC9, TRIM32, TRIO, TRIP11, TRIP6, TRPM3, TRPV4, TSC2, TSG101, TSGA10, TSNAXIP1, TSSK1B, TTBK2, TTC12, TTC16, TTC21A, TTC21B, TTC24, TTC29, TTC8, TTF2, TTK, TTLL1, TTLL11, TTLL3, TTLL4, TTLL5, TTLL6, TTLL7, TTLL8, TTLL9, TUB, TUBA1A, TUBA1B, TUBA1C, TUBA3D, TUBA4A, TUBAL3, TUBB, TUBB2A, TUBB2B, TUBB3, TUBB4A, TUBB4B, TUBB6, TUBE1, TUBG1, TUBGCP2, TUBGCP3, TUBGCP4, TUBGCP5, TUBGCP6, TULP1, TULP2, TULP3, TULP4, TXN2, TXNDC12, TXNDC2, TXNDC5, TXNDC8, TXNIP, TXNL1, TXNRD3, UBA1, UBA2, UBA6, UBAP2L, UBE2B, UBE2N, UBE2V2, UBE3C, UBE4B, UBR4, UBXN10, UCHL3, UGGT1, UGT8, ULK3, ULK4, UMOD, UNC119B, UQCRC2, UROD, USH1C, USH1G, USH2A, USP14, USP5, UTRN, VANGL1, VANGL2, VCL, VCP, VDAC3, VHL, VHLL, VPS18, VPS28, VPS35, VTN, VWA3A, VWA3B, VWA5A, WASF2, WBP2, WDHD1, WDPCP, WDR1, WDR11, WDR19, WDR35, WDR47, WDR64, WDR93, WHRN, WIZ, WRAP53, XPNPEP1, XPNPEP3, XPO1, XPO5, XPO7, XRRA1, YES1, YTHDF3, YWHAE, YWHAG, YWHAQ, ZBBX, ZC2HC1A, ZDHHC13, ZDHHC5, ZFYVE26, ZMYND10, ZMYND12, ZNF318, ZNF423, ZNF474, ZSCAN18, ZWILCH, ZYX
